Paper: PMC9675992
Gene lists read by software from the paper's tables and supplementary files (Rummagene). Names were converted to human gene symbols, whatever the organism studied; row order is not kept.

Column: dddt-16-3975.nxml--Name
Caption: organization has 66 hubs and 514 edges, with a typical hub level of 31.15 (**Table 5**)  Information About Potential Antidepressant TargetsIL6ESR1HSP90AA1CASP3EGFRPPARGCCND1RELAMDM2CASP8ERBB2MAPK8NFKBIAARPGRNR3C1CASP9MCL1RB1GSK3B
Genes (20): RB1, MAPK8, PPARG, GSK3B, CASP8, HSP90AA1, NR3C1, EGFR, RELA, CCND1, CASP3, ESR1, NFKBIA, MDM2, AR, PGR, IL6, CASP9, ERBB2, MCL1
